Source: Rummagene, which extracts columns of genes from supplementary tables. Genes are given as human symbols even where the study used another organism, and not in the table's order.

Genes (6): GABARAP GABARAPL1 GABARAPL2 MAP1LC3A MAP1LC3B MAP1LC3C
Column: FEB4-12-320-s001.docx-0-Sequence_identity
Caption: both the LIR and the residues following in FAM134 family are highly conserved (Fig. **S1**)  Fig. S1. FAM134A binds to GABARAP subfamily stronger than to LC3 subfamily. Fig. S2. FAM134B binds to LC3A mutants stronger than its WT. Fig. S3. Sequence alignment of C‐helix containing LIRs shown in Fig. 5. Table S1. Sequence identities among human Atg8 family proteins  Click here for additional data file

Paper: PMC8727931
